Gene lists read by software from the paper's tables and supplementary files (Rummagene). Names were converted to human gene symbols, whatever the organism studied; row order is not kept.

Genes (46): SLC12A3, PLCB1, STAB1, CASR, HMGCS1, HLA-B, PLCL1, HLA-DRB1, HLA-DQA1, HSPA12A, HIBADH, SNX17, SLC34A1, DDAH2, TMEM252, C4A, PPHLN1, FADS2, APOM, UMOD, SLCO4C1, EPB41L3, CRYAB, GLUD1, NDUFAB1, VCL, RAP1GAP, SLC25A21, LUZP1, SLC20A1, MAPT, SHROOM3, CDK12, TRPS1, NCCRP1, UGT8, HSPA1B, BAG6, TCEA3, H1-0, PRRC2A, MXD3, CLDN10, TRPM7, ABCG2, FBN1
Column: v1.xml-Table_1-Human_Gene_Symbol

Paper: PMC13641535
